Paper: PMC10770055
Source: Rummagene, which extracts columns of genes from supplementary tables. Genes are given as human symbols even where the study used another organism, and not in the table's order.

Column: 41420_2023_1771_MOESM5_ESM.xlsx-BT_549-Supplementary_Table_S4_The_changed_genes_of_RNA-seq_in_three_pairs_of_BT549_cells
Caption: conducted RNA-seq analysis to explore the potential gene targets of piR-YBX1(Additional file 5: Table **S4**)  Additional file 5 Table S4
Genes (1133): ZNF257, ZNF784, JPT2, ATP5MF-PTCD1, MCL1, ERI1, IL6R, ITGAM, FBLN5, ANO9, ZBTB38, CBFA2T2, PRDX4, DNLZ, COL3A1, CPEB2, RCC1L, SLFN12L, SND1, DENND2A, ZDHHC21, NAV3, DIO2, LYRM1, BCAT1, RHOQ, IKZF2, H3C1, TEX15, FGFR3, STEAP2, SLC17A7, GPRASP1, ZNF836, OPN3, CSF2, ZCCHC24, CFL2, TNFRSF1B, SV2A, VNN2, ZNF616, TUBA4A, PIP4K2C, CDCA8, ZBTB37, ITGA1, SLC2A4, LZTFL1, CFAP263, GLUL, NOTCH2, TMT1B, ATP13A3, PLD1, MMP9, HLA-DMA, TRIM16, CCDC136, UPRT, IL23A, TRIM44, REL, UBFD1, ZC3H12C, ARPIN, CORO1C, NICOL1, FAM171A1, KLHDC8B, RIMBP3B, MAPK1, TBX6, FUT1, TPM4, TAOK1, EBP, CHIC1, ACTA2, DUS1L, PPP1R12A, NAA16, ZNF396, AKNAD1, VANGL1, TBCEL, MGARP, B2M, ARHGAP24, MAP9, TTC39C, WDTC1, MYO9A, SLC35B4, CNOT11, ADAMTS4, DPYSL3, PKP3, MLLT11, SLC25A10, ZNF732, TBX15, SOCS4, GCNT2, TMEM175, RPRD1A, UBE2W, RTN3, MARCHF4, MFSD6, IFT27, UPK3BL1, PCDHAC2, TMEM41B, RASGRP1, PEG10, STK40, DCTN4, AKAP5, KIF1A, SLC4A8, UBA5, PXMP4, C1QL1, GBP4, MINDY2, ADAMTS15, APH1B, AHRR, LRRC8D, CACNG8, IGBP1, MED12L, DDR2, EFNA1, C16orf86, ZNF775, LRBA, SYS1, PDCL3, FAM228B, ACSF2, GCNT4, PLEKHH1, OLR1, ISOC1, PLEKHG3, ZDBF2, HNRNPA3, ROBO4, CX3CL1, GINS4, ABCA1, PCDHB2, TBC1D24, OLFM2, MAP1A, SLC25A28, STX17, CD82, RSPH10B2, FAM169A, CDH10, KCNF1, CAMKK1, TMEM106C, CITED4, FTL, TAF1, TUBB3, NIPA1, KLHDC3, USP38, MIGA1, CPA4, RAB11FIP4, LOXL1, MEIOB, ZDHHC18, FLG, SLC25A20, CCN5, PIK3R1, FIGNL1, SEL1L3, PTMS, TGFBR3L, ZNF587, HUWE1, RORA, RAB8B, DCLK1, RXRB, PTCD1, ROS1, ZNF714, HEXIM2, MAST4, PAK3, SH2B3, BCL7B, SLC16A10, CCDC80, TENT4B, ZC3HAV1L, FERMT1, MAP3K5, SPIN4, CGGBP1, ERC2, LSM3, CDKN2C, RAMP1, SMPDL3B, RAB15, IL1B, CBX2, GNB1, GEN1, ITGAX, PALM3, RIPOR3, ARID5A, FRAS1, CTSS, ZNF358, ZNF488, KREMEN2, HSD17B8, ANO1, TESK2, SNTB2, H4C14, ST8SIA1, GPLD1, VASN, LGR4, ODAD2, NMNAT2, PPP1R3B, ZNF18, PLA2G15, VAT1, LARGE1, ZNF233, CPEB4, APOOL, TNFRSF9, RAP1GAP2, HABP4, PTPN21, SLITRK4, MED26, FAM171A2, CDKL3, HRH1, ZBTB3, ZNF570, TDO2, ZKSCAN2, FOXL2NB, TFEB, NKX3-1, CCDC137, CFAP298-TCP10L, CTF1, TRPC4, BAHCC1, CLOCK, ZIK1, ZNF391, VSTM2L, ARMCX4, TGIF2, KMT2A, METRN, DCP2, SAMD8, CHST15, KLHL36, SPIN2B, ZCCHC3, MOCOS, BIRC3, TBC1D8B, GIT2, ZSCAN12, MNX1, SDR42E1, PCDHGB5, FAS, PCNX4, TNFRSF12A, ITGA2, TNRC6A, TFCP2L1, CYP1B1, MVD, TRIM56, CCDC157, EEIG1, FNDC5, CXCL8, RCOR1, MFAP4, PPFIA2, SOWAHD, ACTR3C, CLEC11A, TXNIP, MAEA, COL9A2, ICMT, MAN1C1, LFNG, BMP4, CSF3, CEBPD, SCG2, IL34, CTNNBIP1, H2AC6, ZBED6, SAC3D1, DECR2, AKAP13, BEST1, ACSS1, DDX21, HDAC9, PITPNB, XK, CRACDL, APAF1, TNNC2, FGFRL1, UGT8, TEN1, PLAU, MIER3, PCDHGA1, RAD54L2, NLGN1, TUT1, CGNL1, C18orf54, PAPSS2, FAM234B, BNIP3L, CDKN2AIP, GRPEL2, PCDH1, ARFGEF2, HSPA1A, TICAM2, DRD4, ZNF283, GDF1, ARHGAP26, TRIM32, OPHN1, ULBP1, HAVCR2, AXIN1, PRR5, LRP8, JUP, C1orf115, HIGD1A, PEX19, NFE2L2, SDE2, LRRC45, CERS5, CCSER2, COL1A1, C19orf18, OCLN, FANCB, RNMT, CCDC102A, NR2F6, DPY19L3, CTXN1, MAFB, RHOBTB2, OSR1, MSANTD4, RAB39A, WFS1, SLC38A1, B3GALNT1, NDRG4, ZNF431, MTSS1, ZBTB11, REV3L, METTL21A, P3H4, SOCS1, PALM, OTUD1, PFKL, TRAPPC5, ADTRP, MRPL34, CRLF3, CHM, GTF2IRD2B, WDR37, KIAA0408, SDF2L1, FAM110B, GPX1, AP2B1, MYPOP, EXOC8, MPND, NAGPA, SORBS1, RAB5C, NUDT8, LEF1, LCLAT1, FGD6, COMMD3-BMI1, CD83, BMAL2, FER, DNAJC27, KRT86, PCDHA1, COL27A1, H1-10, SCAMP5, GRB2, CUL5, SLC25A43, INAFM1, STAMBPL1, SPIN3, GIPR, ZNF184, ZNF766, TMCC3, MYLK, CDK2AP2, MICALL2, AHNAK, POM121, SAP30, HSPA2, MAFA, PCDHAC1, MGAT5B, SOS1, UHMK1, RFX3, ZNF778, KIF14, APBB1IP, ZBTB49, SAMD15, KMT5C, SHOC1, AIDA, PCGF5, CHPF2, DDAH2, CCDC102B, KIF26B, MAIP1, DCHS2, BCL2A1, HSD17B12, FOXP4, SLFN13, ZNF134, ANKRD52, TPM2, DCAF17, PTPN1, GLIS1, TRABD, C20orf204, RTL10, RFX8, PCDH10, FRY, DHRS2, DNAJC30, ZNF24, CEBPB, DDX3X, HYAL2, TMEM97, FYTTD1, ZFR, ERFL, RAC2, DMKN, TMC5, ZNF729, CTDSPL, GPR35, MACF1, AAK1, APOBEC3C, MRPL10, MRAS, ZNF282, NTNG2, CIPC, ATP9A, ADAM15, PTPN14, TMEM250, NFE2, LIPG, PLEKHM3, SHISA7, PROSER1, NPIPA1, GPR3, FRAT2, SFN, WWC2, SEMA6B, HNRNPAB, TRIB3, SAMD11, PFKFB4, CLMP, MOV10L1, TRAF1, CSK, NDUFAF8, MXRA7, PLEKHA2, OSBPL8, EOMES, MCAM, NEDD4, TPD52L1, SENP2, RTN4R, LY6G5B, ETS1, LEMD3, ARRB2, RBM27, PTPRJ, KCNJ4, PCDHGB1, LIMA1, MTSS2, ITPR1, ITGA3, CXCL10, MAFF, HTD2, MALSU1, KCNN3, GCNT1, SLC35A3, IGF2, PGAP6, GANAB, IKZF4, NPHS1, HOXB6, MED11, HIF1AN, TRIM34, JAZF1, LPXN, ZNF699, C6orf141, CNTNAP2, CYB561D1, PLEKHG4B, RPS10-NUDT3, TNFSF13, GJB2, CYP26B1, DSP, GPRASP2, RBM25, GNA11, ETFB, GLDC, ASAP1, RBMS2, PAPPA2, SOX12, ZNF763, TBC1D5, NECAB1, PITPNM3, SPACA6, WDR54, TCF4, RFX7, UBAC1, ZNF736, MEX3A, CFD, GPR153, MYSM1, NR5A2, CCL20, NENF, CREB1, STIMATE-MUSTN1, DUSP22, AKR1C3, SUCLG2, PAQR9, ADRA2C, REEP1, PLA2G4B, CAPN3, ZNF292, NOXRED1, ZNF34, DPP8, FIBIN, CCNA1, LARP4, MDN1, ZNF35, ZNF66, FBXO2, GLCCI1, CUBN, R3HCC1, NXPH3, SERPINA1, SUZ12, CRCP, TACC1, KRT18, JUND, TMC6, NAV2, TSFM, ODAD3, SAMD12, HAND1, ARID2, MVK, RGS16, EDNRB, AP1S3, BRCA2, KLHL11, FAM91A1, C21orf91, TRIM25, PLXNC1, ATF6, ZNF677, PNLIPRP3, IGFBP7, ANKRD55, AMZ1, ATP2A3, CBLL1, E2F5, JCAD, FHL2, TMTC2, RGS19, CRAMP1, RC3H1, PANX2, ELOVL6, SLC41A3, MXI1, CHD5, ATCAY, HIPK1, DYRK3, VXN, BEND7, ZNF213, P2RX1, KCNS1, RTL9, HEXD, CBL, MT1M, BAMBI, REEP2, ABCG2, SMG1, PIK3R2, CRELD2, LPCAT1, KANK3, TNIK, RAPGEFL1, IER5L, LPAR6, CDKL1, IFIT1, FMC1, ANKRD1, GRIN1, NCEH1, ZNF28, FHAD1, ANKRD2, RHOB, DIP2C, JRK, PTBP2, ITGB3, HOXB2, PPFIBP1, THAP9, CCNJ, CCDC184, LOC122526780, C16orf95, SH2D3C, RALGAPA1, FAM174C, SACS, SERPINA3, CNOT8, CFAP52, ZBTB7A, TM4SF1, HDGFL2, ADRA1B, DIPK2A, ID4, CEP20, SEC24A, PRMT6, ANKRD11, QRFPR, IL2RB, TRIM39-RPP21, HSDL1, COPRS, SCARA3, TYW3, CNKSR1, CHST14, SLFN5, GPD2, FGF21, PDXP, CCN1, SGPP1, FERMT2, FAM131B, CENPE, LCP1, SLC6A8, IL36RN, FZD9, ARHGDIB, NSUN4, BRD3OS, MESD, ANKRD42, RNF144B, DAG1, FHL3, SRGAP1, B3GALT5, PRRG1, PCSK1, SRSF12, PTPDC1, BCLAF1P2, LIN7C, CORO7-PAM16, PCNP, C5orf24, PGM5, PCDHA3, ASXL2, NDRG1, SPIRE1, VSIR, INTS2, ZNF771, FAM219A, SLC45A3, ZHX1, LAMP3, RAB6D, STYK1, VCAM1, C7orf25, RTL8C, CYFIP2, YBX1, TBC1D30, SCARF1, GNG2, ADRB1, PABPC1, GFPT2, KRT81, SMIM12, TMEM54, ACSS3, RAB17, AFF1, CHCHD10, PSME3, SGMS2, ZNF81, MESP1, UBASH3B, RNPS1, MDM4, TINAGL1, KMO, RNF145, BFSP1, ATM, NRN1, FBL, PDP2, CACFD1, FAM110A, ATP5MC3, NBEAL1, ATF3, CLDN12, EBLN2, PARM1, ERO1A, TMED1, PALM2AKAP2, EID2, LIF, ZFPM1, MLXIPL, NFKBIZ, MTHFD2, H2AJ, EFR3B, EPSTI1, YTHDF3, WDR6, RSPO2, TRIM29, IGFBPL1, NKTR, CNKSR3, CKLF-CMTM1, CXCL6, GNG4, TNXB, CCN2, CATSPERZ, METTL25B, BBX, ZFYVE16, PIR, ANXA6, KDM2B, PANK3, DISP2, NCR3LG1, SGSM1, ACVR1B, TPGS1, RASL11A, PIK3CA, PTX3, ARHGAP42, PRKAR1A, CNIH2, PIKFYVE, API5, PITX1, HSPG2, TES, RICTOR, DUSP2, ZNF467, ZNF32, MYO6, CDIN1, KLF5, CD151, ANG, GAS1, MEX3D, KBTBD8, ID1, CDK3, ZNF709, PAPLN, TRIM6-TRIM34, SPOPL, CARMIL3, EMSY, H2AC15, LIPT2, GNA14, DTX4, GLIS3, ZNF135, ZKSCAN7, MT1E, GFI1, TOR2A, CCDC144A, ATP11B, CD38, LONRF3, ZNF84, GNAI2, ARL5B, PRRX2, MIEF2, ANP32E, LSM11, TMEM167A, VPS13A, C11orf86, RGPD4, TMEFF1, FBXL20, GSDMB, ZNF688, MAP1B, CTTNBP2NL, FAM222A, NEIL2, GNL3L, CCDC190, MOB3B, SOCS3, CAVIN4, ZNF678, ZNF493, AMMECR1, AMY2B, EBPL, SDC1, LRTM3, TMEM154, STAG2, PADI1, RNF185, DUSP3, DCXR, ZDHHC12, MGMT, TMEM182, CITED2, PODXL2, ZNF556, DCK, PDZK1IP1, ATRIP, TOMM6, EMC6, H2BC5, ACP7, UTRN, SBK1, NOSIP, MAP3K6, SERPINB7, ARMCX5, BOD1L1, LTB4R2, IGFBP3, RC3H2, EIF4E3, LIMS4, ZNF620, MX1, CEND1, B4GALNT4, ZFPM2, SYBU, MC1R, ZNF133, PARD6G, CASP7, UPB1, DEPDC1, DLK2, H2BC4, CDC14A, ZNF554, RDH5, CTDSP2, ATRNL1, PPP1R14B, ZNF71, WDR83OS, DHRS12, TBC1D10B, KLF14, ERN1, DRP2, PABPC3, ZNF596, ID3, ZW10, HYAL3, GSG1L, ANKRD28, NUDT11, DCP1A, CTSK, SORT1, PDPR, IL24, CEMIP, WDR36, ADAMTS1, TMEM238, TIMM8B, YWHAB, PCSK1N, SLC25A15, ATP6V0A4, HKDC1, PTAR1, KRT15, HACD2, GJA3, EMILIN2, KLF4, C17orf58, TNFSF12-TNFSF13, CACNA1B, CCDC88B, DMPK, LTN1, RAI14, RAB42, PTER, FJX1, ZNG1C, FAT2, CD302, NPNT, NT5M, ZNF589, PAICS, CIITA, FAM167A, ADD2, LOC122539214, TUFT1, PCDH18, ZFYVE21, RASGRF1, GJA5, SLC35F5, LAMA5, ARNT2, BCL2, ETFRF1, ADHFE1, CLASP2, GNB4, CDH1, EVA1A, GRB14, CMTM4, MFAP3L, IMPG2, IL18R1, NHLRC2, OGFR, CMTM3, ARHGAP18, RGS5, KIAA1586, ZNF267, TMEM144, CNOT1, SKIL, LHPP, TAGLN, ZFYVE9, CATSPER2, FSTL5, GPRIN1, ZNF74, NAA80, PRAC2, SLC30A2, IL1A, AMPD3, NFAT5, SLC39A1, CTU1, USP46, ZDHHC16, ELOVL4, RGPD3, TMEM260, QSER1, POC1B-GALNT4, ARHGEF37, ITGB8, CMKLR2, ACKR3, IGFBP5, IGFBP4, GLRX, SOX18, CFAP97, ZNF613, GPC6, KLHL29, ACSL5, ENDOG, PTPRR, PLAC9, LYSMD1, TCF7L1, LAT, MKI67, HAUS6, CRYBG2

Column: 41420_2023_1771_MOESM5_ESM.xlsx-BT_549-Unnamed_1
Caption: conducted RNA-seq analysis to explore the potential gene targets of piR-YBX1(Additional file 5: Table **S4**)  Additional file 5 Table S4
Genes (1140): PLA2G4B, IL6R, BAHCC1, CDKL3, ZNF729, IGFBP7, H2BC5, METTL21A, RALGAPA1, ZKSCAN2, ZNF570, CEBPB, RHOBTB2, UHMK1, PLA2G15, ODAD3, TMEM167A, LRP8, C1QL1, PRRX2, HOXB6, LAMA5, SORBS1, PLEKHH1, C16orf86, MALSU1, COL3A1, SRSF12, TRIM6-TRIM34, RAMP1, ZBTB49, HSD17B8, PSME3, VXN, FGFRL1, MED12L, OPN3, ATP6V0A4, MED11, HNRNPAB, ATF3, TMEM106C, ZFPM2, ZNF771, CPEB4, WDR36, COMMD3-BMI1, RNPS1, SLC4A8, PCDHA3, CX3CL1, H2AC19, ACSF2, PABPC3, KLF14, ATP13A3, NMNAT2, ZNF836, GLUL, TMEM175, PCDH1, AKAP5, CEP20, VAT1, TBC1D10B, CNOT11, SLC2A4, MYO6, ACSL5, CEMIP, ZNF556, MAFB, H2AC15, HAND1, JUP, MINDY2, SLC30A2, QRFPR, TBC1D24, TPM4, ACVR1B, KRT18, CTDSP2, SLITRK4, CKLF-CMTM1, SOX12, HKDC1, IL23A, PCDHAC1, ZNF699, KDM2B, GRPEL2, MAP3K6, MEX3D, ZNF587, ZNF596, KLF5, CHM, WDR37, HDGFL2, LARGE1, TFEB, JRK, DLK2, TEX15, FIBIN, PTBP2, RTL8C, SOCS3, ZNF391, ITGA3, GAS1, FBXL20, PITX1, REEP2, TMC5, SERPINA3, ADAMTS1, NXPH3, ZNF775, PCGF5, PROSER1, SUCLG2, GNA14, FANCB, RGPD4, FAM174C, THAP9, GCNT1, KLHL11, CERS5, VASN, ANKRD55, CCDC184, TNNC2, ZDBF2, DUS1L, UPRT, SPOPL, ZNF134, ARFGEF2, ITPR1, TYW3, SYS1, TOR2A, TMEM97, MAPK1, BOD1L1, SAC3D1, ITGB8, C11orf86, MGARP, POC1B-GALNT4, RAB5C, TES, PTPRR, DRP2, TMEM260, LCP1, EMC6, CMTM4, MDN1, CACNG8, PPFIA2, FAS, DDX3X, MEIOB, YWHAB, NSUN4, SNTB2, ZFYVE16, ZCCHC3, CCN5, RFX7, ELOVL6, KLHDC8B, TNXB, PPP1R14B, ZC3H12C, PCDHA1, PLEKHG3, WWC2, GCNT2, PIK3CA, CFAP263, ZFYVE21, LIPT2, RIPOR3, ZIK1, ZNF736, NICOL1, SH2D3C, APAF1, ADRB1, LIN7C, DCLK1, C16orf95, FJX1, LY6G5B, JUND, NPHS1, CFAP52, BRD3OS, SDC1, NBL1, ZNF233, RCC1L, CRYBG2, KREMEN2, ZC3HAV1L, SV2A, NAV2, MOCOS, CHD5, PAK3, MAIP1, TNFRSF1B, PLAC9, FHL3, ACSS1, MXRA7, IFIT1, HIPK1, PANX2, PTMS, GLCCI1, GPR153, FHAD1, FBXO2, ARL5B, NR5A2, OPHN1, CXCL10, FGF21, IMPG2, REEP1, DPYSL3, IL34, ANO9, SFN, CDC14A, CAMKK1, ZNF283, NT5M, UBA5, MCL1, SLC16A10, ZNF213, TNFSF13, MFAP3L, TRABD, PALM, NKTR, TINAGL1, ASXL2, CATSPERZ, C19orf18, AHNAK, TNIK, AMMECR1, ITGAX, HSDL1, MYSM1, KLF4, TNRC6A, CNKSR1, PDPR, RGS16, TICAM2, TMEM144, FUT1, ADAM15, COL27A1, RICTOR, MACF1, BMAL2, GJA3, APH1B, SLC6A8, NR2F6, SLC25A43, DNLZ, ITGB3, ZDHHC12, TBC1D30, H1-10, FTL, LRRC8D, KIF26B, ZBTB3, TNFRSF9, PCDHGB5, VSTM2L, LPXN, LAMP3, AKNAD1, HSD17B12, ZNF678, OGFR, DCTN4, TFCP2L1, ZNF396, HOXB2, SMG1, RPS10-NUDT3, ZNF267, KMO, GEN1, H2AC18, CNKSR3, CLEC11A, ZNF81, ACKR3, MVD, CHIC1, RFX3, MAP1B, NUDT8, CD83, MSANTD4, SMIM12, LEF1, TMTC2, TNFRSF12A, CENPE, STAG2, TIMM8B, VPS13A, CEND1, PAK6, DCXR, HSPA1A, TPD52L1, TPGS1, SAMD11, GRIN1, ARID2, SLC25A28, CIITA, ID1, METRN, ZNF133, SDE2, ARMCX5, SLC25A20, CDKN2C, NAA16, RAB15, LIPG, EVA1A, GFI1, CORO7-PAM16, KCNJ4, PRRC2B, ISOC1, RASGRF1, TRIM25, CDK3, NOSIP, CGGBP1, STK40, ANP32E, YTHDF3, C6orf141, TAF1, MFAP4, SLC39A1, RBM27, ZNF589, CNOT1, EFNA1, PARD6G, MRAS, PEG10, RTN4R, STYK1, AP1S3, KCNS1, EPSTI1, XK, ZNF688, PTPN14, KCNF1, MMP9, PRMT6, PLEKHG4B, ZNF135, GLIS3, CYB561D1, HNRNPA3, METTL25B, ZNF431, CYP1B1, REV3L, GNG4, CEBPD, MEX3A, CHST15, ARHGEF37, RAI14, ANKRD42, API5, SAMD15, FLG, MRPL34, PLD1, ATCAY, LFNG, NOXRED1, TDO2, SAMD8, SND1, GANAB, FAM234B, PALM3, C17orf58, HEXIM2, SEC24A, MT1E, MEF2B, CLMP, ADRA1B, PTPN21, CDK2AP2, TBCEL, TBX6, PTPRJ, NRN1, ZNF766, FERMT1, IGBP1, TCF7L1, CCDC137, ADRA2C, PLEKHM3, FHL2, CHST14, SLC25A10, FYTTD1, TSFM, SCG2, RC3H1, PEX19, MAFA, CACNA1B, COPRS, NENF, HAVCR2, AKAP13, DTX4, NDRG1, MGAT5B, HYAL3, CTF1, MC1R, PFKL, MAEA, ARHGAP26, NFAT5, MAP1A, EBPL, SUZ12, ANKRD52, DYRK3, TGFBR3L, FBL, SLC45A3, BIRC3, GPC6, TRPC4, GNL3L, PITPNM3, ACSS3, PGAP6, GPD2, LSM3, MLXIPL, HUWE1, SEL1L3, CBX2, MNX1, TBX15, ERO1A, FAM167A, MAP3K5, PGM5, KIF1A, SLFN13, SCARA3, GLIS1, IFT27, ZBTB7A, GLRX, SLC17A7, INTS2, DAG1, NTNG2, CDKN2AIP, DCAF17, CCDC190, MTHFD2, FRAT2, EBP, PTPN1, PTX3, SGSM1, IGFBP5, FAM171A1, JPT2, OTUD1, TRIM16, DISP2, IGFBP4, NEDD4, DUSP22, CCDC136, ZBTB37, MPND, GPRASP2, ZNF282, ELOVL4, STEAP2, WFS1, TTC39C, CD82, ZNF714, FER, TXNIP, ARRB2, SBK1, FAM131B, SLFN12L, LZTFL1, ANG, SOS1, ATM, MAP9, CCDC144A, SLC25A15, SENP2, GDF1, FIGNL1, LIMA1, CREB1, TMEM154, RNF144B, KLHL36, VNN2, EFR3B, DNAJC30, ZNF66, DCP1A, BRCA2, FSTL5, GINS4, ZNF28, USP38, CDH1, DPY19L3, SOX18, ETFB, VANGL1, CAPN3, CCDC102A, ERC2, GPRIN1, ZNF71, B4GALNT4, UBFD1, CCL20, HACD2, ZNF778, CUL5, CTSK, PCDHAC2, NFE2, KRT81, PRKAR1A, EXOC8, GRB2, ZCCHC24, CBLL1, CD302, UPK3BL1, NCEH1, FZD9, CAVIN4, FOXP4, CMTM3, ZNF709, SHISA7, LTB4R2, PODXL2, RTL10, NAV3, CCNJ, ANXA6, ZDHHC21, RDH5, MVK, RFX8, ATP2A3, CASP7, ATRNL1, RNF145, PRR5, NUDT11, FERMT2, ATP5MF-PTCD1, CD38, RAD54L2, LIMS4, ATRIP, ATP11B, TMEM182, GNB1, MESP1, TPM2, PDXP, AMZ1, PCNX4, ZNF493, RXRB, MDM4, HSPG2, GSG1L, ZDHHC18, SERPINA1, YBX1, KIF14, IL36RN, CMKLR2, DECR2, ICMT, PLXNC1, BCLAF1P2, RSPO2, EBLN2, RBM25, PLEKHA2, P2RX1, IGFBP3, TUFT1, ZBED6, FAM91A1, CDIN1, WDR54, CITED2, CTDSPL, ARHGDIB, SGMS2, MIEF2, GRB14, RBMS2, KMT2A, DMPK, ZNF613, CPA4, COL1A1, AFF1, PPFIBP1, DUSP2, TM4SF1, HYAL2, QSER1, LRRC45, PARM1, MKI67, KMT5C, ANKRD2, MYPOP, CTTNBP2NL, COL9A2, PIK3R2, DRD4, KLHDC3, DIO2, ZHX1, CDCA8, CCNA1, TMEM250, ENDOG, FRAS1, CFD, GPR3, RAB39A, TACC1, TRAPPC5, RAB8B, BCAT1, PRDX4, TRIM32, TCF4, GPX1, UBAC1, STIMATE-MUSTN1, C20orf204, SPIN3, PDZK1IP1, PCDHGA1, H3C1, BNIP3L, ROBO4, HTD2, OSBPL8, ADAMTS15, R3HCC1, SOCS4, RAP1GAP2, IGF2, PCNP, TRIM44, ZFYVE9, CCDC80, BMP4, IKZF2, ZNF35, FMC1, NOTCH2, FOXL2NB, CRELD2, ZNF18, AP2B1, RAB6D, DDR2, HIGD1A, PCDHB2, CCDC102B, OCLN, LYSMD1, KCNN3, SPIN4, IER5L, TNFSF12-TNFSF13, MTSS1, PTPDC1, H2BC4, ZNF467, ZNF184, MARCHF4, CNTNAP2, SOCS1, PNLIPRP3, ZNF84, APOBEC3C, CRLF3, OLFM2, NAA80, SDR42E1, PIKFYVE, CTU1, PIP4K2C, PAPSS2, KRT15, PPP1R12A, ROS1, LARP4, RHOB, HIF1AN, SEMA6B, ZFPM1, MXI1, PPP1R3B, RAB42, CTXN1, DHRS2, AKR1C3, CNIH2, RSPH10B2, AIDA, SKIL, UTRN, PCSK1N, ETFRF1, H2AJ, CCSER2, TOMM6, TRIM56, RTL9, ANKRD28, RGPD3, ZNF32, CRCP, HSPA2, ZSCAN12, NAGPA, CTNNBIP1, ZNF292, ZBTB11, NEIL2, UPB1, SERPINB7, FAM110B, LTN1, CCN2, FAM219A, CSF3, CSK, TUBA4A, PRRG1, MTSS2, SDF2L1, RHOQ, DCHS2, FBLN5, SORT1, WDR83OS, C5orf24, MYLK, GCNT4, FAM228B, CHCHD10, H2AC6, LAT, RAPGEFL1, ZNF257, ANO1, RPRD1A, FAM171A2, USP46, BCL7B, GPLD1, GIPR, CATSPER2, GBP4, BCL2A1, CUBN, AAK1, ZNF554, ABCA1, VSIR, SACS, HDAC9, BUB1B-PAK6, CLASP2, DPP8, KLHL29, CRAMP1, ULBP1, MT1M, DCK, ZNF358, RNMT, ZNF677, PTCD1, RC3H2, ZBTB38, NECAB1, PCSK1, ACP7, AMPD3, ST8SIA1, RCOR1, PKP3, DMKN, DSP, CDH10, NDUFAF8, ABCG2, ARMCX4, B2M, TUT1, ZNF74, C21orf91, CBFA2T2, GIT2, PDCL3, TRIM34, PCDHGB1, CFL2, MED26, CDKL1, PXMP4, FAM110A, DENND2A, FNDC5, PDP2, ZW10, SLC41A3, CYFIP2, ETS1, GLDC, TUBB3, LGR4, EEIG1, APBB1IP, ERN1, NKX3-1, PAICS, NDRG4, IL1A, MGMT, MICALL2, CTSS, BORCS8-MEF2B, TMC6, ARNT2, SYBU, CPEB2, CYP26B1, RGS5, SHOC1, ITGA1, TMED1, REL, SPIRE1, TBC1D8B, H3C2, CCDC157, JCAD, ZNF763, BEST1, ZNF616, CXCL6, CRACDL, MLLT11, OSR1, PTAR1, TAOK1, CORO1C, ANKRD11, TEN1, RASL11A, CITED4, NFE2L2, ADAMTS4, LSM11, IKZF4, HEXD, SLC38A1, CCDC7, AHRR, DDX21, MAFF, EDNRB, FGFR3, PALM2AKAP2, ANKRD1, DUSP3, ERFL, MOV10L1, CSF2, MRPL10, RAB11FIP4, ZDHHC16, DIPK2A, UBASH3B, FAM169A, ASAP1, ATP5MC3, LRTM3, TMEFF1, MIER3, NFKBIZ, TRIM39-RPP21, SAMD12, MAST4, AXIN1, BAMBI, UGT8, PAPPA2, CD151, DEPDC1, RASGRP1, CNOT8, ZNF34, KIAA0408, CCDC88B, FRY, EID2, LPAR6, TGIF2, RAC2, LRBA, C1orf115, NPIPA1, DCP2, PFKFB4, RTN3, GTF2IRD2B, RNF185, CCN1, ADHFE1, VCAM1, STAMBPL1, LEMD3, SLC35A3, SLC35B4, KRT86, RIMBP3B, P3H4, GJB2, ARHGAP24, GPR35, GNA11, CFAP97, MCAM, LYRM1, TAGLN, IL18R1, KBTBD8, GPRASP1, B3GALNT1, PABPC1, BEND7, BCL2, DDAH2, FAT2, LIF, APOOL, BBX, NHLRC2, CBL, TMEM41B, ZNF732, TRAF1, ATP9A, B3GALT5, ZFR, ERI1, PADI1, PIR, CHPF2, CGNL1, SCARF1, PAPLN, ATF6, ADTRP, GNG2, IL2RB, ODAD2, DHRS12, NLGN1, CARMIL3, H4C14, HABP4, PITPNB, ARID5A, ADD2, AMY2B, WDTC1, TESK2, RGS19, MOB3B, NIPA1, SPACA6, C18orf54, SGPP1, ZNF24, SPIN2B, PRAC2, GFPT2, MIGA1, LCLAT1, ACTA2, CACFD1, KANK3, FGD6, LONRF3, INAFM1, C7orf25, PCDH10, ZNF620, HRH1, LHPP, SCAMP5, TMEM238, POM121, ZKSCAN7, GNAI2, TRIB3, SAP30, NBEAL1, GJA5, ARPIN, PIK3R1, SLC35F5, UBE2W, LOXL1, CXCL8, IL24, WDR6, IL1B, ZNF488, ZNF784, ITGA2, EOMES, JAZF1, SOWAHD, ITGAM, PANK3, TMT1B, OLR1, CLOCK, SLFN5, SRGAP1, TENT4B, MESD, SMPDL3B, EMILIN2, ARHGAP42, PLAU, E2F5, RORA, FAM222A, ARHGAP18, NCR3LG1, HLA-DMA, RAB17, KIAA1586, BFSP1, SH2B3, DIP2C, CLDN12, EMSY, TRIM29, ACTR3C, DNAJC27, GSDMB, CIPC, PAQR9, PCDH18, HAUS6, IGFBPL1, MAN1C1, STX17, CFAP298-TCP10L, GNB4, TBC1D5, MFSD6, MYO9A, MX1, TMCC3, TMEM54, ID4, PTER, NPNT, EIF4E3, ID3, LPCAT1
